Source: Rummagene, which extracts columns of genes from supplementary tables. Genes are given as human symbols even where the study used another organism, and not in the table's order.

Genes (1063): ABCA2 ABCA3 ABCA7 ABCB10 ABCD3 ABHD12 ABHD3 ABTB3 ACAA1 ACAP3 ACBD3 ACD ACER2 ACP1 ACSL3 ACTR3B ADAM11 ADAM15 ADAM9 ADAMTS1 ADAP2 ADARB1 ADGRB2 ADNP ADPGK ADSS2 AFF1 AFG3L2 AGAP1 AGL AK3 AKAP1 ALDOA AMER1 ANKLE2 ANKRD10 ANKRD11 ANKRD13B ANKS6 ANO8 ANXA6 AOPEP AP3D1 AP5S1 APOO APPBP2 APRT ARF5 ARHGAP28 ARHGAP44 ARHGAP5 ARHGDIA ARHGEF26 ARHGEF4 ARHGEF7 ARID1B ARID5B ARL5B ARL9 ARMC7 ARMCX2 ARPC5L ART5 ASPHD1 ATAD2 ATAD5 ATG101 ATP13A2 ATP1B3 ATP23 ATP2B1 ATP5F1E ATP6V0C ATP6V0E2 AUNIP AXIN1 B3GALNT2 B4GALT4 B4GALT7 BACE2 BACH2 BCKDK BCL2L11 BCL7C BET1L BLTP1 BMI1 BPHL BRCA2 BRD4 BRIP1 BTBD6 BTG2 BTG3 BUB1 C12orf57 C14orf119 C14orf132 C1orf35 C1orf52 C21orf58 C2orf68 C2orf69 C5orf22 C6orf62 C8orf58 CA12 CALM1 CAMK2N1 CAMLG CAPN2 CAPN5 CAPNS1 CARS2 CASP8 CBL CBR1 CBX2 CBX6 CCDC117 CCDC127 CCDC136 CCDC142 CCDC8 CCN1 CCNB2 CCND3 CCNF CCNL1 CCNO CCNQ CCSER2 CD276 CDC37L1 CDC42EP4 CDC45 CDCA4 CDCA5 CDCA7L CDIP1 CDK1 CDK16 CDS2 CEBPA CEBPB CEBPG CEMIP2 CENPB CENPF CENPP CEP170B CEP85L CEP95 CERCAM CERK CGN CGRRF1 CHAF1A CHAMP1 CHD4 CHDH CHKA CHKB CHLSN CHMP4B CHPT1 CHST8 CILK1 CIRBP CISD2 CITED2 CIZ1 CKB CLASRP CLEC11A CLEC16A CLK2 CLN3 CLSPN CLUH CNKSR3 CNNM3 COL18A1 COL4A1 COL6A1 COMMD7 COPRS COPS3 COTL1 CPLANE1 CREB1 CRELD2 CRLS1 CROT CRTC3 CSNK1G1 CSNK1G2 CTNNAL1 CTPS1 CTSB CTXN1 CUL4A CYB561A3 CYB5R4 CYP3A5 CYP7B1 CYTH3 D2HGDH DAG1 DAPK3 DBR1 DCBLD1 DCLK2 DCLRE1B DCUN1D4 DDIT4 DDX3X DDX41 DDX5 DEAF1 DEGS1 DEPP1 DERA DESI2 DGAT1 DGKA DGKD DGKE DHFR DHRS11 DHX9 DIDO1 DIP2A DKK1 DLL4 DMAC2L DMGDH DNAJA1 DNAJC4 DPF1 DPY19L3 DPYSL3 DR1 DUSP22 DYRK1A E2F7 EARS2 EEF1B2 EFR3B EGLN2 EGLN3 EI24 EIF1 EIF2AK1 EIF4G3 EML3 ENDOG ENGASE ENHO ENTPD4 ENTPD6 EPB41L3 EPB41L5 EPHX1 EPN3 EPOP ERCC2 ERGIC3 ESAM ESYT2 ETNK1 EXTL1 EXTL3 FAM107B FAM135A FAM169A FAM177A1 FAM184A FAM217B FAM222B FAM241A FAM3A FARP1 FARP2 FARSA FASN FBF1 FBH1 FBL FBRSL1 FBXL6 FBXO17 FBXO34 FBXO9 FBXW4 FCHSD2 FDPS FEM1C FGFR1 FGFR3 FHL3 FHOD3 FIBP FKBP5 FLCN FLNA FLYWCH2 FOXN2 FOXN3 FOXP1 FRAT1 FRMD4A FSCN1 FTH1 FURIN FUZ FYN GALNT11 GAMT GAPDH GATA4 GATAD1 GCH1 GDF11 GIGYF1 GLI4 GLRB GLUL GNA11 GNAS GNB5 GNPTAB GPHRB GPR137 GPR176 GPRC5B GPT2 GPX4 GRAMD1A GRB14 GRINA GRK6 GRN GRTP1 GSTO2 GTF2A1 GTF2F1 GUCD1 GUF1 GUK1 H1-2 H1-3 H1-4 H2AC11 H2AC13 H2AC15 H2AC17 H2AC18 H2AC19 H2AC20 H2AC21 H2AC25 H2AC4 H2AC6 H2AC8 H2AX H2BC11 H2BC13 H2BC15 H2BC17 H2BC21 H2BC5 H3-3B H3C1 H3C10 H3C14 H3C15 H3C2 H3C6 H3C7 H4C1 H4C14 H4C15 H4C16 H4C2 H4C3 H4C4 H4C5 H4C8 H6PD HACD2 HACD3 HBS1L HCFC1R1 HCN2 HDAC10 HDAC2 HDAC3 HDDC3 HDGFL3 HECA HES4 HHAT HINT1 HIP1R HMGB2 HMGN1 HMGXB3 HNRNPA0 HNRNPAB HNRNPF HNRNPK HNRNPR HNRNPU HNRNPUL1 HOMER2 HOXB3 HOXB9 HOXD1 HP1BP3 HS3ST3B1 HSPG2 HTRA2 HTRA3 IARS2 ICMT ICOSLG ID2 IDH2 IER5L IFFO1 IFNGR2 IGF2BP1 IGFBP2 IL6ST ILF3 IMP4 IMPACT IMPDH1 IMPDH2 INF2 ING1 INPP5E INSIG1 INSM1 INTS10 INTS15 INTS5 IQCH IRS2 ISCA1 ISYNA1 ITGAV ITPKA ITPR2 JAG2 JAK1 JAKMIP1 JMJD8 JPT1 JTB JUND KAT2A KAT2B KCNH2 KCNJ12 KCTD20 KDM2B KDM7A KHDC1 KIAA0513 KITLG KLB KLF10 KLF5 KLHDC2 KLHL12 KLHL21 KLHL22 KLHL7 KRAS KRCC1 KRI1 KRT10 LAMA4 LAMA5 LARP1 LGR5 LIFR LIG3 LIMD2 LIPT2 LMO4 LNPK LONRF1 LPCAT4 LRP5 LRRC14 LRRFIP1 LSM4 LSM7 LUC7L LY6E LYPLA1 LYRM4 LYSMD4 LZTS3 MAB21L1 MACIR MAGED1 MAGEF1 MALT1 MAN2A2 MAP1B MAP2K4 MAP3K11 MAP3K7 MAP4K5 MAPK1 MAPKAPK2 MARCKSL1 MATR3 MAVS MBD3 MBTPS1 MCUR1 MDP1 ME2 MED12 MED12L MED29 MEF2A MEGF6 MEPCE MFHAS1 MFSD12 MFSD2A MGAT4B MIA3 MIB2 MIDEAS MIDN MKNK2 MLST8 MLXIP MMD MPP3 MPRIP MRGBP MRPL37 MRPL55 MRPS16 MRPS2 MSX1 MTMR12 MTRFR MTSS2 MYC MYCBP MYH10 MYO1D MYOM2 NAAA NABP2 NADK NANOS1 NARF NCBP2AS2 NCEH1 NCOA6 NCOR2 NDE1 NDUFAF3 NDUFB7 NDUFV3 NECAB3 NEFL NEK2 NENF NET1 NETO2 NFE2L1 NFIC NFKBID NFKBIZ NFRKB NFYB NGFR NHSL3 NIBAN2 NIN NINJ1 NMNAT1 NNT NOCT NOS1AP NOTCH2 NOXA1 NPTX2 NR5A2 NRG2 NRGN NSD1 NSUN4 NT5C3B NT5M NTPCR NUDT18 NUP98 NUTF2 NXF1 NXN NXT1 OAT OGFRL1 OLA1 OPN3 ORMDL1 OSBPL1A OSBPL3 OVCA2 P4HA1 PABPC1L PALD1 PALLD PALM2AKAP2 PAQR3 PAQR8 PARK7 PARP6 PCBP3 PCNA PCSK5 PDCD5 PDE4DIP PDE7A PDHX PDK3 PDS5A PDXP PEDS1 PELI1 PELI2 PEX1 PEX3 PFKFB3 PFN1 PGBD2 PGBDF PHC2 PHF10 PHF3 PHF8 PHKA1 PIGQ PIGV PILRB PIM3 PINK1 PITPNA PITX1 PKM PKN1 PLCB3 PLCG1 PLD6 PLEKHA1 PLEKHG5 PLEKHH2 PLEKHH3 PLEKHJ1 PLEKHM2 PLK1 PLSCR3 PNPLA2 PODXL2 POFUT1 POGK POLB POLDIP2 POLG POLR2A POLR2C POLR2H POLR3C POMGNT2 PPA1 PPA2 PPAN PPFIA4 PPHLN1 PPIC PPID PPIL6 PPM1D PPM1E PPM1K PPP1CA PPP1R2 PPP1R35 PPP1R9B PPP2R3A PPP4R4 PPP6R2 PRAM1 PRDX6 PRELID3B PRKAB1 PRKCA PRKN PRLHR PRMT2 PRR14 PRRT3 PSENEN PSIP1 PSMA7 PSMG1 PSMG3 PSTK PTDSS1 PTK7 PTMS PTP4A1 PTP4A2 PTPN18 PTPN2 PTPN23 PTPN9 PTPRK PTPRS PUM2 PVR PXN PYGB R3HDM1 R3HDM2 RAB11B RAB11FIP5 RAB12 RAB4A RAB4B RABGAP1L RABGGTB RAD51C RAET1G RALGDS RAP1GAP RAPSN RASA2 RASA3 RASL11A RB1CC1 RBFA RBM14-RBM4 RBM15B RBM33 RBMX RCCD1 RDH13 REEP2 RELL1 RELL2 REM2 RERE RFT1 RGCC RGMA RGMB RGS16 RHOT2 RIMKLA RIPK1 RIPK2 RIPOR1 RNASEH1 RNASEH2C RNASET2 RNF10 RNF115 RNF125 RNF135 RNF166 ROBO2 RPGR RPL12 RPL19 RPL28 RPL39L RPLP1 RPP14 RPP25L RPS12 RPS24 RPS5 RPS9 RPSA RRP1B RUNDC1 SAC3D1 SAMD8 SAPCD2 SAR1B SARAF SART1 SCN9A SDHAF1 SEH1L SELENON SEMA4G SEMA6A SENP1 SERPINE2 SERTAD4 SESN1 SF1 SF3A2 SFXN2 SGPL1 SGSM1 SH3BP4 SH3PXD2A SHB SHLD3 SIGMAR1 SIK1 SIRAL2 SIVA1 SKP2 SLBP SLC11A2 SLC18B1 SLC20A2 SLC25A15 SLC25A16 SLC25A33 SLC25A35 SLC25A36 SLC25A4 SLC25A51 SLC2A13 SLC33A2 SLC35F1 SLC38A1 SLC39A14 SLC44A2 SLC5A3 SLC67A2 SLC68A1 SLC7A2 SLC7A5 SLCO5A1 SLFN5 SLTM SMAD4 SMARCB1 SMARCC1 SMARCD2 SMC1A SMCHD1 SMG1 SMIM14 SMPDL3A SND1 SNRNP70 SNTA1 SNX29 SNX3 SOCS1 SOCS2 SOD1 SORBS1 SOX4 SPECC1L SPEN SPINDOC SPINT2 SPPL2A SPSB2 SPTBN1 SREBF1 SREK1 SRM SRPK2 SRPRA SRRM1 SRRM2 SRSF2 SRSF5 SRSF6 SRSF7 STAT3 STEAP1 STIL STIM1 STK35 STK38 STUB1 SURF4 SUV39H2 SYDE1 SYN2 SYT3 TAFA2 TARBP1 TARS3 TASOR TBC1D20 TBC1D2B TBC1D8 TBC1D9B TBCB TBL2 TBX3 TCAF1 TCF3 TCFL5 TEF TERF2IP TEX2 TEX264 TFDP1 THADA THAP1 THBS1 THOC6 THRB TIAL1 TIGD3 TIMM13 TJP1 TK2 TLCD4 TLCD5 TLL2 TLN2 TM7SF2 TMEM116 TMEM213 TMEM38B TMEM39B TMEM50B TMEM62 TMEM74 TMTC1 TMX4 TNPO1 TOB1 TOMM20 TOP2A TOR1AIP2 TPGS2 TPM1 TRA2A TRA2B TRABD TRADD TRAF4 TRAF7 TRAPPC10 TRIB1 TRIM13 TRIM28 TRIM36 TRIM37 TRIM65 TRIM8 TRIR TRMT11 TSC22D1 TSC22D2 TSC22D3 TSNARE1 TSPAN13 TTC3 TTL TUBB2B TUBG1 TWIST2 TXNDC15 TYW1B UACA UBE2G2 UBE2I UBE2S UBR4 UBTD2 UBXN4 UCHL1 UCK2 UFL1 UHRF1 ULK1 ULK3 UNC5A UPF1 URI1 UROS USP22 USP48 USP53 VAMP1 VASN VCP VHL VMA21 VSIG10 WDHD1 WDR13 WDR5 WDR82 WIPI1 WNK1 WNT9A WRNIP1 WTAP XRCC3 XXYLT1 YARS2 YEATS2 YJU2B YKT6 YPEL1 YTHDF2 ZBED8 ZBTB45 ZCCHC12 ZCWPW1 ZDHHC12 ZDHHC14 ZDHHC3 ZDHHC9 ZFAND5 ZFP36 ZFP36L1 ZFP69 ZFYVE16 ZFYVE19 ZMYND19 ZNF101 ZNF18 ZNF202 ZNF275 ZNF318 ZNF324 ZNF433 ZNF497 ZNF500 ZNF503 ZNF512B ZNF518B ZNF567 ZNF569 ZNF583 ZNF652 ZNF672 ZNF709 ZNF770 ZNF800 ZNF853 ZSCAN31 ZYG11B ZYX
Column: EMBJ-35-2179-s003.xls-CLIP_reads-Gene_name
Caption: D391N binds a broad spectrum of U‐tailed (U+) RNAs (Figs 1C and EV1B, and **Table EV1**)  Table EV1  Click here for additional data file

Genes (1036): ABCA2 ABCA3 ABCA7 ABCB10 ABCD3 ABHD12 ABHD3 ABTB3 ACAA1 ACAP3 ACBD3 ACD ACER2 ACP1 ACSL3 ACTR3B ADAM11 ADAM15 ADAM9 ADAMTS1 ADAP2 ADARB1 ADGRB2 ADNP ADPGK ADSS2 AFF1 AFG3L2 AGAP1 AGL AK3 AKAP1 ALDOA AMER1 ANKLE2 ANKRD10 ANKRD11 ANKRD13B ANKS6 ANO8 ANXA6 AOPEP AP3D1 AP5S1 APOO APPBP2 APRT ARF5 ARHGAP28 ARHGAP44 ARHGAP5 ARHGDIA ARHGEF26 ARHGEF4 ARHGEF7 ARID1B ARID5B ARL5B ARL9 ARMC7 ARMCX2 ARPC5L ART5 ASPHD1 ATAD2 ATAD5 ATG101 ATP13A2 ATP1B3 ATP23 ATP2B1 ATP5F1E ATP6V0C ATP6V0E2 AUNIP AXIN1 AZIN2 B3GALNT2 B4GALT4 B4GALT7 BACE2 BACH2 BCKDK BCL2L11 BCL7C BET1L BLTP1 BMI1 BPHL BRCA2 BRD4 BRIP1 BTBD6 BTG2 BTG3 BUB1 C12orf57 C14orf119 C14orf132 C1orf35 C1orf52 C21orf58 C2orf68 C2orf69 C5orf22 C6orf62 C8orf58 CA12 CALM1 CAMK2N1 CAMLG CAPN2 CAPN5 CAPNS1 CARS2 CASP8 CBL CBR1 CBX2 CBX6 CCDC117 CCDC127 CCDC136 CCDC142 CCDC8 CCN1 CCNB2 CCND3 CCNF CCNL1 CCNO CCSER2 CD276 CDC37L1 CDC42EP4 CDC45 CDCA4 CDCA5 CDCA7L CDIP1 CDK1 CDK16 CDS2 CEBPA CEBPB CEBPG CEMIP2 CENPB CENPF CENPP CEP170B CEP85L CEP95 CERCAM CERK CGN CGRRF1 CHAF1A CHAMP1 CHD4 CHDH CHKA CHKB CHLSN CHMP4B CHPT1 CHST8 CILK1 CIRBP CISD2 CITED2 CIZ1 CKB CLASRP CLEC11A CLEC16A CLK2 CLN3 CLSPN CLUH CNKSR3 CNNM3 COL18A1 COL4A1 COL6A1 COMMD7 COPRS COPS3 COTL1 CPLANE1 CREB1 CRELD2 CRLS1 CROT CRTC3 CSNK1G1 CSNK1G2 CTNNAL1 CTPS1 CTSB CTXN1 CUL4A CYB561A3 CYB5R4 CYP3A5 CYP7B1 CYTH3 D2HGDH DAG1 DAPK3 DBR1 DCBLD1 DCLK2 DCLRE1B DCUN1D4 DDIT4 DDX3X DDX41 DDX5 DEAF1 DEGS1 DEPP1 DERA DESI2 DGAT1 DGKA DGKD DGKE DHFR DHX9 DIDO1 DIP2A DKK1 DLL4 DMAC2L DMGDH DNAJA1 DNAJC4 DPF1 DPY19L3 DPYSL3 DR1 DUSP22 DYRK1A E2F7 EARS2 EEF1B2 EFR3B EGLN2 EGLN3 EI24 EIF1 EIF2AK1 EIF4G3 EML3 ENDOG ENGASE ENHO ENTPD4 ENTPD6 EPB41L3 EPB41L5 EPHX1 EPN3 ERCC2 ERGIC3 ESAM ESYT2 ETNK1 EXTL1 EXTL3 FAM107B FAM135A FAM169A FAM177A1 FAM184A FAM217B FAM222B FAM241A FAM3A FARP1 FARP2 FARSA FASN FBF1 FBH1 FBL FBRSL1 FBXL6 FBXO17 FBXO34 FBXO9 FBXW4 FCHSD2 FDPS FEM1C FGFR1 FGFR3 FHL3 FHOD3 FIBP FKBP5 FLCN FLNA FLYWCH2 FOXN2 FOXN3 FOXP1 FRAT1 FRMD4A FSCN1 FTH1 FURIN FUZ FYN GALNT11 GAMT GAPDH GATA4 GATAD1 GCH1 GDF11 GIGYF1 GLI4 GLRB GLUL GNA11 GNAS GNB5 GNPTAB GPHRB GPR137 GPR176 GPRC5B GPT2 GPX4 GRAMD1A GRB14 GRINA GRK6 GRN GRTP1 GSTO2 GTF2A1 GTF2F1 GUCD1 GUF1 GUK1 H1-2 H1-3 H1-4 H2AC11 H2AC13 H2AC20 H2AC21 H2AC25 H2AC6 H2AX H2BC11 H2BC13 H2BC15 H2BC21 H2BC4 H2BC5 H3-3B H3C14 H3C15 H4C16 H4C3 H4C8 H6PD HACD2 HACD3 HBS1L HCFC1R1 HCN2 HDAC10 HDAC2 HDAC3 HDDC3 HDGFL3 HECA HES4 HHAT HINT1 HIP1R HMGB2 HMGN1 HMGXB3 HNRNPA0 HNRNPAB HNRNPF HNRNPK HNRNPR HNRNPU HNRNPUL1 HOMER2 HOXB3 HOXB9 HOXD1 HP1BP3 HS3ST3B1 HSPG2 HTRA2 HTRA3 IARS2 ICMT ICOSLG ID2 IDH2 IER5L IFFO1 IFNGR2 IGF2BP1 IGFBP2 IL6ST ILF3 IMP4 IMPACT IMPDH1 IMPDH2 INF2 ING1 INPP5E INSIG1 INSM1 INTS10 INTS15 INTS5 IQCH IRS2 ISCA1 ISYNA1 ITGAV ITPKA ITPR2 JAG2 JAK1 JAKMIP1 JMJD8 JPT1 JTB JUND KAT2A KAT2B KCNH2 KCNJ12 KCTD20 KDM2B KDM7A KHDC1 KIAA0513 KITLG KLB KLF10 KLF5 KLHDC2 KLHL12 KLHL21 KLHL22 KLHL7 KRAS KRCC1 KRI1 KRT10 LAMA4 LAMA5 LARP1 LGR5 LIFR LIG3 LIMD2 LIPT2 LMO4 LNPK LONRF1 LPCAT4 LRP5 LRRC14 LRRFIP1 LSM4 LSM7 LUC7L LY6E LYPLA1 LYRM4 LYSMD4 LZTS3 MAB21L1 MACIR MAGED1 MAGEF1 MALT1 MAN2A2 MAP1B MAP2K4 MAP3K11 MAP3K7 MAP4K5 MAPK1 MAPKAPK2 MARCKSL1 MATR3 MAVS MBD3 MBTPS1 MCUR1 MDP1 ME2 MED12 MED12L MED29 MEF2A MEGF6 MEPCE MFHAS1 MFSD12 MFSD2A MGAT4B MIA3 MIB2 MIDEAS MIDN MKNK2 MLST8 MLXIP MMD MPP3 MPRIP MRGBP MRPL37 MRPL55 MRPS16 MRPS2 MSX1 MTMR12 MTRFR MTSS2 MYC MYCBP MYH10 MYO1D MYOM2 NAAA NABP2 NADK NANOS1 NARF NCBP2AS2 NCEH1 NCOA6 NCOR2 NDE1 NDUFAF3 NDUFB7 NDUFV3 NECAB3 NEK2 NENF NET1 NETO2 NFE2L1 NFIC NFKBID NFKBIZ NFRKB NFYB NGFR NHSL3 NIBAN2 NIN NINJ1 NMNAT1 NNT NOCT NOS1AP NOTCH2 NOXA1 NPTX2 NR5A2 NRG2 NRGN NSD1 NSUN4 NT5C3B NT5M NTPCR NUP98 NUTF2 NXF1 NXN NXT1 OAT OGFRL1 OLA1 OPN3 ORMDL1 OSBPL1A OSBPL3 OVCA2 P4HA1 PABPC1L PALD1 PALLD PAQR3 PAQR8 PARK7 PARP6 PCBP3 PCNA PCSK5 PDCD5 PDE4DIP PDE7A PDHX PDK3 PDS5A PDXP PEDS1 PELI1 PELI2 PEX1 PEX3 PFKFB3 PFN1 PGBD2 PHC2 PHF10 PHF3 PHF8 PHKA1 PIGQ PIGV PILRB PIM3 PINK1 PITPNA PITX1 PKM PKN1 PLCB3 PLCG1 PLD6 PLEKHA1 PLEKHG5 PLEKHH2 PLEKHH3 PLEKHJ1 PLEKHM2 PLK1 PLSCR3 PNPLA2 PODXL2 POFUT1 POGK POLB POLDIP2 POLG POLR2A POLR2C POLR2H POLR3C POMGNT2 PPA1 PPA2 PPAN PPFIA4 PPHLN1 PPIC PPID PPIL6 PPM1D PPM1E PPM1K PPP1CA PPP1R2 PPP1R35 PPP1R9B PPP2R3A PPP4R4 PPP6R2 PRAM1 PRDX6 PRELID3B PRKAB1 PRKCA PRKN PRLHR PRMT2 PRR14 PRRT3 PSENEN PSIP1 PSMA7 PSMG1 PSMG3 PSTK PTDSS1 PTK7 PTMS PTP4A1 PTP4A2 PTPN18 PTPN2 PTPN23 PTPN9 PTPRK PTPRS PUM2 PVR PXN PYGB R3HDM1 R3HDM2 RAB11B RAB11FIP5 RAB12 RAB4A RAB4B RABGAP1L RABGGTB RAD51C RAET1G RALGDS RAP1GAP RAPSN RASA2 RASA3 RASL11A RB1CC1 RBFA RBM14-RBM4 RBM33 RBMX RCCD1 RDH13 REEP2 RELL1 RELL2 REM2 RERE RFT1 RGCC RGMA RGMB RGS16 RHOT2 RIMKLA RIPK1 RIPK2 RIPOR1 RNASEH1 RNASEH2C RNASET2 RNF10 RNF125 RNF135 RNF166 ROBO2 RPGR RPL12 RPL19 RPL28 RPL39L RPLP1 RPP14 RPP25L RPS12 RPS24 RPS5 RPS9 RPSA RRP1B RUNDC1 SAC3D1 SAMD8 SAPCD2 SAR1B SARAF SART1 SCN9A SDHAF1 SEH1L SELENON SEMA4G SEMA6A SENP1 SERPINE2 SERTAD4 SESN1 SF1 SF3A2 SFXN2 SGPL1 SGSM1 SH3BP4 SH3PXD2A SHB SHLD3 SIGMAR1 SIK1 SIRAL2 SIVA1 SKP2 SLBP SLC11A2 SLC18B1 SLC20A2 SLC25A15 SLC25A16 SLC25A33 SLC25A35 SLC25A36 SLC25A4 SLC25A51 SLC2A13 SLC33A2 SLC35F1 SLC38A1 SLC39A14 SLC44A2 SLC5A3 SLC67A2 SLC68A1 SLC7A2 SLC7A5 SLCO5A1 SLFN5 SLTM SMAD4 SMARCB1 SMARCC1 SMARCD2 SMC1A SMCHD1 SMG1 SMIM14 SMPDL3A SND1 SNRNP70 SNTA1 SNX29 SNX3 SOCS1 SOCS2 SOD1 SORBS1 SOX4 SPECC1L SPEN SPINDOC SPINT2 SPPL2A SPSB2 SPTBN1 SREBF1 SREK1 SRM SRPK2 SRPRA SRRM1 SRRM2 SRSF2 SRSF5 SRSF6 SRSF7 STAT3 STEAP1 STIL STIM1 STK35 STK38 STUB1 SURF4 SUV39H2 SYDE1 SYN2 SYT3 TAFA2 TARBP1 TARS3 TASOR TBC1D20 TBC1D2B TBC1D8 TBC1D9B TBCB TBL2 TBX3 TCAF1 TCF3 TCFL5 TEF TERF2IP TEX2 TEX264 TFDP1 THADA THAP1 THBS1 THOC6 THRB TIAL1 TIGD3 TIMM13 TJP1 TK2 TLCD4 TLCD5 TLL2 TLN2 TM7SF2 TMEM116 TMEM213 TMEM38B TMEM39B TMEM50B TMEM62 TMEM74 TMTC1 TMX4 TNPO1 TOB1 TOMM20 TOP2A TOR1AIP2 TPGS2 TPM1 TRA2A TRA2B TRABD TRADD TRAF4 TRAF7 TRAPPC10 TRIB1 TRIM13 TRIM28 TRIM36 TRIM37 TRIM65 TRIM8 TRIR TRMT11 TSC22D1 TSC22D2 TSC22D3 TSNARE1 TSPAN13 TTC3 TTL TUBB2B TUBG1 TWIST2 TXNDC15 UACA UBE2G2 UBE2I UBE2S UBR4 UBTD2 UBXN4 UCHL1 UCK2 UFL1 ULK1 ULK3 UNC5A UPF1 URI1 UROS USP22 USP48 USP53 VAMP1 VASN VCP VHL VMA21 VSIG10 WDHD1 WDR13 WDR5 WDR82 WIPI1 WNK1 WNT9A WRNIP1 WTAP XRCC3 XXYLT1 YARS2 YEATS2 YJU2B YKT6 YPEL1 YTHDF2 ZBED8 ZBTB45 ZCCHC12 ZCWPW1 ZDHHC12 ZDHHC14 ZDHHC3 ZDHHC9 ZFAND5 ZFP36 ZFP36L1 ZFP69 ZFYVE16 ZFYVE19 ZMYND19 ZNF101 ZNF18 ZNF202 ZNF275 ZNF318 ZNF324 ZNF433 ZNF497 ZNF500 ZNF503 ZNF512B ZNF518B ZNF567 ZNF569 ZNF583 ZNF652 ZNF672 ZNF709 ZNF770 ZNF800 ZNF853 ZSCAN31 ZYG11B ZYX
Column: EMBJ-35-2179-s003.xls-CLIP_reads-Gene_id
Caption: D391N binds a broad spectrum of U‐tailed (U+) RNAs (Figs 1C and EV1B, and **Table EV1**)  Table EV1  Click here for additional data file

Genes (52): ABCA2 B4GALT4 BCKDK BET1L C12orf57 CASP8 CCDC127 CIRBP CLASRP EEF1B2 ELAC1 EPHX1 FBH1 FLYWCH2 GLUL GPX4 GSTO2 H2BC5 HCFC1R1 HNRNPK INSIG1 ISYNA1 KLHL22 LSM4 MATR3 MAVS MDP1 MLST8 MPP3 MRPL55 MYCBP MYH10 NDE1 NDUFAF3 OAT PIGV PKM PLSCR3 RALGDS RPL19 RPP14 RPS12 RPS24 SLC25A51 SORBS1 STIL SYT3 TEX264 TLCD5 TRABD TSNARE1 WDHD1
Column: EMBJ-35-2179-s003.xls-Exon-introns-Gene_name
Caption: D391N binds a broad spectrum of U‐tailed (U+) RNAs (Figs 1C and EV1B, and **Table EV1**)  Table EV1  Click here for additional data file

Paper: PMC5069555
